Paper: PMC7005315
Source: Rummagene, which extracts columns of genes from supplementary tables. Genes are given as human symbols even where the study used another organism, and not in the table's order.

Column: 41598_2020_Article_58915.nxml--Symbol
Caption: protein genes and the interaction proteins of chum salmon fry were variously expressed (Table **2**)  List of proteins interacting with transmembrane proteins present in the STRING database and differences in expression between each group100% vs 50%ACP2ADRB2aAQP4AQP7AQP8a.1AQP9bAQP11AQP12AVPRSRC1AS3MTATP1a1aATP1a1bATP1a1cATP1a3ATP1b1ATP1b2aATP1b2bATP1b3bPRKACAaCSNK1eCOLEC12CTXN3CFTRDERL1DERL2DVL2EGFETV5bFXYD6GFAPGOPCGHRHRlHAND2LCMT1MGRN1aNIPAL2MPGPDZK1PIWIL2KCNJ1bRS1aRHAGRHBGRHBDF1RNF5SCARF1STK39SLC1a2bSLC6a14SLC9a3SLC12a1SLC12a2aSLC12a2bSLC14a2TRPV4USP10VCPWNK1bWNK3WNK4XK
Genes (36): MPG RHAG AS3MT USP10 RHBDF1 ACP2 XK CTXN3 TRPV4 AVP WNK4 SCARF1 DERL1 PIWIL2 FXYD6 RNF5 PDZK1 AQP11 HAND2 VCP AQP7 RSRC1 GFAP CFTR GOPC STK39 DVL2 WNK3 COLEC12 AQP12A RHBG DERL2 LCMT1 NIPAL2 AQP4 EGF
